Source: Rummagene, which extracts columns of genes from supplementary tables. Genes are given as human symbols even where the study used another organism, and not in the table's order.

Genes (250): ABCG4 ACAP3 ADCY7 ADGRG1 ADGRL4 ADM5 ADORA2A ADTRP AKT1 ALDH3B1 ALX4 AMPD2 ANGPT2 APCDD1 APLP2 ARHGAP45 ARHGEF15 ARID3A ARL4C ATF4 AVP B3GALT4 BEGAIN BTBD17 BTBD3 BTG2 C10orf95 C20orf141 CACNA1C CACNA2D1 CALCA CALD1 CALHM3 CARD11 CARNS1 CCDC102A CCDC97 CCL22 CCNI2 CD5 CD7 CDK11B CDK6 CFAP45 CHCT1 CILP CLCN6 CLDN5 CLIP2 CLMB CMTM2 CMYA5 CORO1B CPSF4L CREB5 CRHBP CSNK1E DDR1 DEFA4 DLEU7 DMKN EBF4 ECEL1 EFS ELANE EPS8L2 ESPNL ESRP2 ETS1 F2RL1 FAAP20 FAM163A FBLN2 FBXL18 FBXO44 FEZ1 FGF2 FGF20 FGFBP2 FITM1 FKBP5 FLNB FLNC FOXK1 GABBR1 GATA2 GLIPR1L2 GNPNAT1 GP1BB GP9 GPC5 GPR137 GRK2 GRK6 HDAC4 HIF3A HIVEP3 HLA-DMB HLA-DPA1 HLA-E HMHB1 HNRNPUL1 HOXA10 HOXA3 HOXA9 HOXB2 HPCAL1 IFFO2 IFITM1 IFT140 IFT38 IGF2BP1 IL5RA INPP5D IQCE ITIH1 JARID2 JAZF1 KCTD12 KCTD5 KDM2B KLF5 KLHL3 KMT5B LARGE2 LDHD LFNG LGALS3BP LRFN1 LTBP3 LZTS2 MAML2 MAN1C1 MCF2L MEIS1 MGAT5B MIB2 MKNK2 MLNR MSRB3 MTHFR NCOR2 NEDD1 NEURL1 NFE2 NFIC NFIX NHSL1 NRXN2 NSMCE1 OXT PATL2 PAX8 PDZK1IP1 PEX14 PFKFB3 PFKP PFN3 PHLDB1 PKHD1L1 PLA2G3 PLAGL1 PLBD1 PLCH1 PLEKHB1 PLPPR2 PNMA1 POU2AF3 PPP1R10 PPT2 PRDM16 PRICKLE1 PRKAR1B PRMT1 PROKR1 PRPH PRR5 PRR5L PRX PSMB8 PTDSS2 PTK6 PTPRE PWWP2B RAI1 RAP1GAP2 RASGEF1A RGMA RHBDL3 RNF112 RNF144A RNF182 RNF39 RPL3 RPTOR RSAD2 RUNX3 RYBP SBNO2 SBSN SCOC SIGIRR SIX2 SKAP1 SLC38A4 SLC41A1 SLC45A4 SLC6A12 SORL1 SPMIP8 SPON1 SRCIN1 STK10 STRA6 TAL1 TANGO2 TEF TEKT2 TIAM2 TMC8 TMEM140 TMEM176B TMEM184A TMEM63A TMPRSS9 TNNT3 TRIL TRIM15 TRIM26 TSC22D1 TTC22 UPP1 VMP1 VSIG8 VWA7 VWF WWTR1 XXYLT1 YPEL3 ZAP70 ZC3H12A ZC3H12D ZC3H3 ZFPM1 ZNF274 ZNF536 ZNF598 ZNF668 ZNF710 ZNRF1
Column: 13073_2020_716_MOESM1_ESM.xlsx-Table_S9-Unnamed_6

Genes (268): ABCG4 ACAP3 ACTG1 ADCY7 ADGRG1 ADGRL4 ADM5 ADORA2A ADTRP AKT1 ALDH3B1 ALX4 AMPD2 ANGPT2 ANKRD33 APCDD1 APLP2 ARHGAP45 ARHGEF15 ARID3A ARL4C ATF3 ATF4 AVP B3GALT4 BEGAIN BTBD17 BTBD3 BTG2 C10orf95 C20orf141 C3orf80 CACNA1C CACNA2D1 CALCA CALD1 CALHM3 CAPS2 CARD11 CARNS1 CCDC102A CCDC33 CCDC97 CCL22 CCNI2 CD5 CD7 CDK6 CFAP45 CHCT1 CILP CLDN5 CLIP2 CLMB CMTM2 CMYA5 CORO1B CPSF4L CRHBP CSNK1E CTR9 CUEDC1 CUX1 DDR1 DEFA4 DLEU7 DMKN DMTN EBF4 ECEL1 EFS ELANE EPS8L2 ESPNL ESRP2 ETS1 F2RL1 FAAP20 FAM163A FBLN2 FBXL18 FBXO2 FEZ1 FGF17 FGF2 FGF20 FGFBP2 FIGN FITM1 FKBP5 FLNB FLNC FOXK1 FXYD4 GABBR1 GATA2 GNPNAT1 GP9 GPC5 GPR137 GRK2 GRK6 HDAC9 HIF3A HIVEP3 HLA-DMB HLA-DPA1 HLA-E HMHB1 HNRNPUL1 HOXA10 HOXA3 HOXA7 HOXA9 HOXB2 HOXB3 HOXB6 HPCAL1 IFFO2 IFITM1 IFT38 IGF2BP1 IL5RA INPP5D IQCE ITIH1 JARID2 JAZF1 KAT6B KCTD12 KCTD5 KDM2B KLF5 KLHL3 KMT5B LARGE2 LDHD LGALS3BP LRFN1 LSP1 LTBP3 LZTS2 MAN1C1 MAP3K14 MCF2L MEIS1 MGAT5B MIB2 MKNK2 MLNR MSRB3 MTHFR MYCL NCOR2 NEDD1 NEURL1 NEUROG1 NFE2 NFIC NFIX NHSL1 NRXN2 NSMCE1 OXT PATL2 PAX8 PDZK1IP1 PEX14 PFKP PFN3 PHLDB1 PKHD1L1 PLA2G3 PLAGL1 PLBD1 PLCH1 PLEKHB1 PNMA1 POU2AF3 PPP1R10 PPT2 PRDM16 PRICKLE1 PRKAR1B PRMT1 PROKR1 PRPH PRR5 PRR5L PRRT1 PRX PSMB8 PTDSS2 PTK6 PTPRE PWWP2B RAI1 RAP1GAP2 RASGEF1A RET RGMA RHBDL3 RIPOR2 RNF112 RNF144A RNF182 RNF39 RPL3 RPRML RPTOR RSAD2 RUFY4 RUNX3 RYBP SBNO2 SBSN SCOC SEPTIN5 SIGIRR SIX2 SIX3 SKAP1 SLC35E2B SLC38A4 SLC41A1 SLC45A4 SLC6A12 SP4 SPMIP8 SPON1 SRCIN1 STK10 STRA6 TAL1 TEF TEKT2 TIAM2 TIFAB TIMM13 TMC8 TMEM140 TMEM176B TMEM184A TMEM204 TMEM235 TMEM63A TNNT3 TNS3 TRIM15 TRIM26 TTC22 UPP1 VMP1 VWA7 VWF XXYLT1 YPEL3 ZAP70 ZC3H12D ZC3H3 ZFP36L2 ZFPM1 ZNF274 ZNF536 ZNF598 ZNF668 ZNF710 ZNRF1
Column: 13073_2020_716_MOESM1_ESM.xlsx-Table_S10-Unnamed_3

Genes (199): ACOD1 ADGRG3 ADGRG5 AFMID AGBL3 AGPAT5 AIP ALDOA ANPEP ARHGAP33 ARHGAP45 ARID3A ARL4C ARPC2 ATF4 ATP13A3 BAIAP2L2 BBS12 BCKDHA BCL9L BIRC5 C1QTNF12 C2 C20orf141 CAB39L CALCA CARD11 CARNS1 CCDC154 CCNL2 CD5 CD6 CD7 CD81 CDC27 CDK6 CDSN CIAPIN1 CIB1 CMPK2 CMYA5 COPZ1 COPZ2 CPXM1 CSGALNACT2 CTDSPL2 CTR9 CTSD CXCR1 CXCR2 CYBC1 CYP11A1 CYP21A2 CYP2R1 CYP4A22 CYP4X1 CYREN DNAI2 DNAJB8 DNASE1L2 DOK3 DTNBP1 DYNLL2 EIF3J FAM89B FFAR2 FGF2 FKBP4 FZR1 GCDH GIMAP4 GMFG GOSR2 GPR84 GRK2 H3-3A H4C16 H6PD HDAC4 HELZ2 HES6 HEXIM1 HOXA1 HOXA13 HOXB2 HRAS IFT38 IL21 IL38 IL40 IL4R IL5RA INO80E INTS1 ITGAM JAZF1 JSRP1 JUN KCNQ1 KIF3A KISS1R KLF1 LEAP2 LGALS3BP LMAN2 LRRC37B MDC1 MGAT5B MOG MRGPRF MRPS23 MVD MXD3 MYL4 NAPG NCCRP1 NCOR2 NEUROG1 NFE2 NLRP6 NOP56 NPPA NRIP2 OR1A2 OR1D2 ORAI3 OXCT2 PCNX3 PDCD7 PDZK1IP1 PEX10 PGA3 PGGHG PIGM PLBD1 PLD4 PNKD POLR2C POMP PPHLN1 PPP1R3E PPP5C PRDM10 PROKR1 PROM1 PRPS1L1 PRSS8 PTPRCAP RAB7A RAD9A RER1 RNASEH2A RNASEH2B RPL3 RSAD2 RUNX3 S100Z SBNO2 SC5D SEMA4B SEMA7A SFXN3 SLC37A4 SLC38A4 SLC46A3 SLC47A1 SLC4A11 SNX13 SOCS3 SSU72 SUN1 SYCE2 SYNGR2 TAB2 TADA1 TAL1 TBX6 TERB1 TEX19 TKFC TMEM176B TMEM204 TMEM205 TMEM63A TNNI2 TNNT3 TOR1AIP2 TRIM15 TTLL6 TXNDC16 TXNRD2 USB1 USP36 VEZF1 WDR18 ZAP70 ZFP36L2 ZNF207 ZNF319
Column: 13073_2020_716_MOESM1_ESM.xlsx-Table_S15-Unnamed_8

Genes (2297): A1BG AACS ABCA2 ABCA4 ABCB9 ABCC1 ABCC2 ABCC4 ABCG1 ABCG4 ABHD12B ABHD14B ABHD15 ABHD16A ABHD17A ABI3 ABLIM1 ABR ABTB3 ACADS ACAP2 ACAP3 ACHE ACOT11 ACOT7 ACOX2 ACP5 ACSF2 ACSL1 ACSL6 ACTN1 ACTN3 ACVR1B ACY1 ADA ADAM11 ADAM12 ADAM33 ADAMTS13 ADAMTS19 ADAMTS7 ADAMTS9 ADAP1 ADCY3 ADCY6 ADCY7 ADGRB2 ADGRD2 ADGRE3 ADGRF1 ADGRG1 ADGRG7 ADGRL4 ADGRV1 ADK ADM5 ADORA2A ADORA2B ADPRH ADPRM ADSL ADTRP AEBP2 AFAP1L2 AFF4 AGO2 AGPAT3 AGT AHDC1 AHRR AIP AIRE AJUBA AK9 AKAP12 AKAP13 AKAP6 AKAP8L AKIRIN2 AKT1 AKT1S1 ALDH16A1 ALDH1A3 ALDH3A1 ALDH3B1 ALDOA ALK ALKBH5 ALKBH8 ALOX5 ALPK2 ALX3 ALX4 AMPD2 AMZ1 AMZ2 ANAPC16 ANGEL1 ANGPT2 ANGPT4 ANGPTL1 ANGPTL2 ANGPTL5 ANKRD11 ANKRD28 ANKRD33B ANKRD6 ANO6 ANO9 ANTKMT ANTXR2 ANXA13 ANXA4 ANXA7 AOC2 AP1B1 AP1G1 AP2A2 AP3S2 APBA2 APBB1 APCDD1 APLP2 APOBEC3A APOBR APOC3 APOL3 APOL6 APOLD1 AQP12B ARAP1 ARAP2 ARAP3 ARF6 ARHGAP1 ARHGAP18 ARHGAP22 ARHGAP26 ARHGAP27 ARHGAP45 ARHGEF1 ARHGEF10 ARHGEF12 ARHGEF15 ARHGEF17 ARHGEF19 ARHGEF2 ARHGEF28 ARHGEF3 ARHGEF7 ARID1A ARID3A ARID5A ARID5B ARK2C ARL4C ARMC7 ARMC9 ARMH1 ARMH4 ARNT2 ARPP19 ARPP21 ARRB1 ARRDC2 ARSG ARSJ ARSK ART4 ARVCF ASGR1 ASIC2 ASIC3 ASPSCR1 ATAD5 ATG12 ATG4D ATN1 ATOH8 ATP11A ATP1A1 ATP2A3 ATP2B2 ATP2B4 ATP6V0A1 ATP6V0A4 ATP6V0C ATP6V0E1 ATP8A1 ATP8B1 ATP8B2 ATPAF2 ATXN7L1 AUH AUNIP AUTS2 AVIL AVP AXL B2M B3GALT4 B3GNT6 B4GALT1 B4GALT4 B4GALT5 BAG6 BAHCC1 BANF2 BANP BATF BCAM BCL10 BCL11B BCL2 BCL2L11 BCL3 BCL6 BCL6B BCL7A BCL9 BEAN1 BEGAIN BEND7 BGLAP BHMT BICC1 BICRA BLCAP BMI1 BMP10 BMPR1B BMPR2 BNIP2 BPIFB2 BRD2 BRD3 BRD4 BSDC1 BSN BSND BST2 BTBD17 BTBD19 BTBD3 BTBD7 BTD BTG2 BTG3 BTN3A2 C10orf105 C10orf95 C11orf68 C19orf12 C1QTNF4 C1S C1orf115 C1orf21 C1orf210 C20orf141 C2CD2 C3orf52 C6orf47 CA12 CABLES1 CABP4 CACNB2 CACNB3 CADM3 CALCA CALD1 CALHM1 CALML4 CALN1 CAMK1D CAMK2A CAMSAP1 CAMSAP2 CAMTA1 CAND2 CANT1 CAPN2 CAPN3 CAPZB CARD10 CARD11 CARNS1 CARS2 CASC3 CASKIN2 CASP8 CASTOR1 CASZ1 CAVIN2 CBFA2T3 CBFB CBX2 CBX6 CBX7 CCDC102A CCDC106 CCDC146 CCDC33 CCDC57 CCDC6 CCDC80 CCDC81 CCDC85A CCDC88B CCDC88C CCDC92 CCDC97 CCDC9B CCL22 CCL25 CCL26 CCL28 CCL5 CCM2 CCN1 CCN5 CCND3 CCNI2 CCNO CCR10 CCR2 CCR7 CCRL2 CCSER2 CD109 CD164L2 CD177 CD1A CD247 CD38 CD3D CD3E CD5 CD52 CD58 CD7 CD79B CD81 CD82 CDADC1 CDC20B CDC42BPB CDC42EP1 CDC42EP3 CDC42SE1 CDC50A CDH23 CDH24 CDIP1 CDK11B CDK14 CDK2AP1 CDK6 CDKN1B CDKN1C CDKN2C CDR2 CELF1 CELF4 CELSR1 CEMIP2 CENPM CEP170B CERKL CERS4 CES3 CFAP20 CFAP20DC CFAP36 CFAP45 CFAP57 CFAP61 CFAP73 CFAP77 CFDP1 CFI CHADL CHAMP1 CHD3 CHD4 CHD5 CHI3L2 CHLSN CHMP7 CHRNB4 CHRNE CHRNG CHST11 CHST12 CHST14 CHST2 CHSY3 CIB3 CILP CIMIP2B CIROZ CISD3 CISH CIZ1 CKS1B CLASP1 CLCC1 CLCN6 CLCNKB CLDN5 CLEC14A CLEC16A CLEC2D CLEC3B CLIC3 CLIC6 CLIP2 CLIP4 CLK1 CLK4 CLMP CLNK CLOCK CLSTN1 CLU CLYBL CMIP CMKLR1 CMTM2 CMTM5 CMYA5 CNMD CNNM2 CNNM3 CNNM4 CNP CNR2 CNRIP1 COL13A1 COL15A1 COL23A1 COL24A1 COL25A1 COL5A2 COL7A1 COL9A2 COL9A3 COLGALT2 COQ8B CORO1A CORO1B CORO1C CORO2A CORO2B CPA2 CPA6 CPAMD8 CPE CPEB3 CPLANE2 CPNE2 CPNE5 CPNE7 CPSF1 CPSF4L CPT1A CRABP2 CRAMP1 CRBN CREB3L1 CREB5 CREBL2 CREM CRHBP CRIM1 CRLF1 CRLF3 CRYGN CRYL1 CSF1R CSF2 CSNK1D CSNK1E CSNK1G2 CSRP1 CSTPP1 CTBP1 CTBP2 CTDSP1 CTNNBIP1 CTSA CTSE CTTN CUL3 CUTA CUX1 CUX2 CX3CL1 CX3CR1 CXCR4 CXCR5 CXXC5 CYB561 CYBC1 CYGB CYP2U1 CYP2W1 CYP46A1 CYP4F22 CYP4F3 CYRIA CYTH3 CZIB DAB2IP DAGLA DAND5 DAPK2 DCAF5 DCAKD DCDC2 DCHS1 DCLK3 DCPS DCTN2 DDAH2 DDIT4 DDR1 DDX17 DDX6 DEDD2 DEF8 DEFA4 DENND2B DEXI DGCR6 DGKA DGKG DGKQ DGKZ DGLUCY DHCR24 DHRS12 DHRS3 DHRS9 DHX16 DHX30 DHX37 DIDO1 DIPK1B DISP2 DIXDC1 DLEC1 DLEU7 DLG2 DLG4 DLG5 DLGAP2 DLL4 DMKN DMTN DNMT1 DNMT3A DNTT DOCK6 DOCK9 DOK2 DOK4 DOLK DOP1B DPF1 DPF3 DPM2 DRAXIN DRC12 DSCAML1 DTNB DTNBP1 DTX4 DUOX1 DUOX2 DUSP23 DUSP29 DUSP5 DVL3 DYNC1H1 DYNC2I1 DYRK2 EAF1 EBF1 EBF2 EBF4 ECE2 ECEL1 ECI1 ECM1 EDN2 EEFSEC EFCC1 EFS EHBP1L1 EHD1 EHD4 EIF4EBP1 ELANE ELF5 ELFN1 ELFN2 ELMO1 ELMO3 ELOVL7 EMILIN2 EML2 EML4 EMP1 EMP3 ENC1 ENOX1 ENPP3 ENTPD6 EP400 EPB41L1 EPHA4 EPHB2 EPHB3 EPHX1 EPM2A EPN2 EPOP EPPK1 EPS8L2 EPS8L3 EPSTI1 ERBB3 ERCC1 ERG ERGIC1 ERI3 ESM1 ESPNL ESR1 ESR2 ESRP2 ESRRG ETFB ETS1 ETS2 ETV6 ETV7 EVA1C EVI5 EVX2 EWSR1 EXD3 EXOC2 EXOC3L1 EXOC3L4 EXOC6B EXOSC7 EXT1 EXTL1 EZR F12 F2RL1 FAAP20 FABP6 FABP7 FADS2 FAM107B FAM124A FAM131C FAM163A FAM167B FAM180B FAM184B FAM20C FAM219A FAM43A FAM53B FAM78A FAM89B FANCE FAT3 FBLN2 FBLN7 FBRSL1 FBXL14 FBXL18 FBXL19 FBXL22 FBXO11 FBXO17 FBXO31 FBXO34 FBXO36 FBXO44 FBXO9 FBXW11 FBXW7 FBXW9 FCGBP FCGR2A FCMR FCN2 FCN3 FEM1B FER1L6 FEZ1 FGD5 FGF12 FGF17 FGF18 FGF2 FGF20 FGF6 FGF7 FGFBP1 FGFBP2 FGFR1 FHIT FHL2 FHL5 FIGNL1 FITM1 FKBP5 FLNB FLNC FLOT1 FLOT2 FLT3 FLT3LG FLT4 FMNL1 FN1 FNBP1 FNDC5 FOSL1 FOSL2 FOXD2 FOXE3 FOXI2 FOXJ3 FOXK1 FOXK2 FOXL2 FOXN1 FOXN3 FOXP1 FOXP2 FRAS1 FRMD4A FSCN3 FSD2 FUT6 FXYD2 GABBR1 GADD45A GAL GAL3ST3 GALNS GALNT15 GALNT18 GALNT2 GALNT7 GALT GAREM2 GAS7 GATA2 GATD3 GCFC2 GCH1 GCLM GCNT2 GDF1 GDF2 GDI2 GEMIN7 GET4 GFRA4 GGT5 GGT7 GHRHR GINS1 GIT1 GJA5 GJB2 GJC2 GLI4 GLIPR1L2 GLIPR2 GLIS1 GLIS3 GLTP GMDS GNB1 GNG12 GNG2 GNG3 GNG7 GOLM2 GOLT1A GOSR1 GP1BB GP5 GP6 GP9 GPBP1L1 GPC2 GPC5 GPD1 GPR132 GPR135 GPR137 GPR155 GPR17 GPR176 GPR21 GPR37L1 GPR39 GPR62 GPR68 GPRC5C GPRIN3 GPS1 GPS2 GPSM1 GPSM3 GPT2 GPX1 GRAMD4 GRB14 GRB7 GRHL2 GRID2 GRID2IP GRIN2D GRK2 GRK5 GRK6 GRTP1 GSDMD GSE1 GSN GSTM4 GTF2IRD1 GUCY1B1 GUCY2D H2BC18 H3-3B H3C12 H3C6 HAND1 HAP1 HAPSTR1 HAVCR2 HCN3 HDAC11 HDAC3 HDAC4 HDAC9 HDC HDHD5 HECA HEG1 HELB HELZ HERC5 HEXIM2 HGF HHAT HIF3A HIP1 HIP1R HIPK2 HIVEP2 HIVEP3 HJV HK1 HLA-B HLA-C HLA-DMA HLA-DMB HLA-DOB HLA-DPA1 HLA-DPB1 HLA-DRA HLA-E HLCS HMCN1 HMGA1 HMGA2 HMGB1 HMHB1 HNMT HNRNPA2B1 HNRNPF HNRNPM HNRNPUL1 HOXA10 HOXA3 HOXA4 HOXA7 HOXA9 HOXB2 HOXB3 HPCAL1 HPDL HPN HPS3 HRC HRH1 HS6ST1 HSBP1L1 HSD17B1 HSD17B6 HSH2D HSPA12B HSPB7 HSPG2 HTR3D HTRA1 HTRA4 HTT HYAL2 IBTK ICAM3 ICMT ICOS IFFO1 IFFO2 IFI44L IFIT1 IFIT2 IFITM1 IFNGR2 IFNL1 IFT140 IFT38 IFT88 IGDCC3 IGF1 IGF1R IGF2BP1 IGF2BP2 IGF2BP3 IGFBP4 IGFBP6 IGFN1 IGSF9 IKBKE IKZF4 IL10 IL10RB IL12RB1 IL17RC IL17REL IL18 IL1R1 IL1RN IL21R IL2RA IL36B IL4I1 IL5RA ILDR2 IMPACT IMPDH1 INAVA INF2 INHBE INKA2 INO80E INPP5A INPP5D INPP5E INPP5F INPP5K INSR INTS1 IPO11 IPO13 IPO9 IQCE IQGAP2 IQSEC1 IRAK2 IRF1 IRF5 IRF8 IRGC IRX1 ISCU ISG20 ITGA2 ITGA5 ITGA6 ITGB2 ITGB3 ITIH1 ITK ITLN1 ITPK1 ITPKA ITPKB ITPR1 ITPR2 ITPR3 ITPRIP ITPRIPL1 JADE2 JAG1 JAKMIP1 JARID2 JAZF1 KANK2 KANSL3 KARS1 KAT6B KATNB1 KAZALD1 KCMF1 KCNH2 KCNH3 KCNH8 KCNJ3 KCNJ5 KCNK15 KCNK9 KCNQ1 KCNQ2 KCP KCTD12 KCTD2 KCTD5 KDM2B KDM4B KDM4C KEL KIAA0040 KIAA0513 KIAA1549L KIF13A KIF17 KIF1B KIF21B KIF25 KIF26B KIF2A KIF5A KIF5C KITLG KLC4 KLF1 KLF5 KLF6 KLF7 KLHDC4 KLHL3 KLHL30 KLHL42 KLHL6 KMT5B KNDC1 KPTN KRT17 KRT18 KRT2 KRT7 KRT80 KSR1 KY LAG3 LAMA3 LAMA4 LAMB1 LAMC2 LARGE2 LARP1B LARP4B LARS2 LASP1 LAT LAX1 LBX2 LCAT LCK LCLAT1 LCN6 LCN8 LDB1 LDHD LDLRAD1 LDLRAD4 LDLRAP1 LEFTY2 LENG8 LEPROTL1 LETM1 LFNG LGALS3BP LGALS9 LGALS9C LGALSL LGI1 LHFPL2 LHFPL6 LHPP LHX9 LILRA4 LIMCH1 LIMD1 LIMD2 LIME1 LIPC LITAF LIX1 LMNB2 LMO1 LMO7 LMTK1 LMX1B LOC728743 LOXL2 LPAR3 LPCAT1 LPCAT3 LPIN1 LRCH1 LRFN1 LRP1 LRP2 LRP4 LRRC15 LRRC2 LRRC26 LRRC71 LRRC74A LRRC75A LRRFIP1 LRRK1 LRRK2 LRRN2 LSP1 LSR LTB4R LTBP1 LTBP3 LTC4S LY6D LY6E LY6G5C LY86 LY9 LY96 LYN LYSMD1 LYSMD2 LZTS2 M1AP MACROD1 MACROD2 MACROH2A1 MAD1L1 MAD2L2 MADD MAFK MAGI1 MAL MALL MAML2 MAN1A1 MAN1C1 MAN2A2 MAP1LC3A MAP1S MAP3K1 MAP3K14 MAP3K3 MAP3K6 MAP3K7CL MAP3K8 MAP3K9 MAP4K1 MAP4K4 MAP7D1 MAPK8IP3 MAPKAPK2 MAPRE2 MARK2 MAS1L MAST3 MAT2B MATN2 MATR3 MBNL1 MBNL2 MCC MCF2L MCF2L2 MCM3 MCM6 MCTP1 MCUB MDFI MDFIC MDM4 ME1 MED12L MEGF10 MEGF6 MEIS1 MELTF METRNL METTL25B METTL2A METTL2B MFAP2 MFAP4 MFHAS1 MGAT5 MGAT5B MGLL MGP MGRN1 MIB2 MICA MIDEAS MIDN MINDY1 MINPP1 MITF MKLN1 MKNK2 MLLT3 MLLT6 MLNR MLPH MLXIP MMP11 MMP14 MMP15 MMRN2 MOB3A MOB3C MORC2 MOXD1 MPHOSPH9 MPP3 MPRIP MRGPRE MRM1 MROH7 MRPL15 MRPL23 MRPL44 MRTFB MSI1 MSI2 MSRB3 MTA1 MTFMT MTIF2 MTMR11 MTSS1 MTURN MUC1 MUC2 MUC4 MVB12B MX1 MX2 MXD3 MYBPC1 MYBPHL MYCBP2 MYCT1 MYH6 MYL4 MYL6 MYLK MYLK3 MYO1C MYO3A MYO5C MYO7A MYOM2 MYOT N4BP2L1 N4BP3 NABP2 NBEA NCAM2 NCK2 NCKAP1L NCOA2 NCOR2 NDRG2 NDST1 NECTIN4 NEDD1 NEDD4L NEIL1 NEIL2 NELFB NENF NEURL1 NEURL3 NEURL4 NFASC NFATC1 NFATC4 NFE2 NFE2L2 NFE2L3 NFIA NFIC NFIX NFKBID NGB NGEF NGFR NHERF1 NHERF2 NHSL1 NHSL3 NICN1 NID1 NIN NKAIN2 NKD1 NKIRAS2 NKX2-3 NME3 NMT2 NOCT NOD1 NOD2 NODAL NOL10 NOSTRIN NOTCH1 NOX3 NPDC1 NPLOC4 NPTN NR2F6 NR3C1 NR5A1 NRAP NRG2 NRL NRP2 NRROS NRTN NRXN2 NSMCE1 NSMF NTAN1 NTF3 NTF4 NTN3 NTNG1 NTNG2 NTS NUAK2 NUDC NUDT1 NUDT3 NUMA1 NUP43 NUP93 NXPE3 NXPH3 OAF OAS2 OGFR OR51E2 OR6M1 OR6S1 ORAI1 ORAI2 OSBPL10 OSBPL5 OSM OTOF OTOP3 OTULIN OTULINL OXR1 OXT P2RX6 P2RX7 P4HA2 P4HB P4HTM PA2G4 PACS1 PACS2 PADI1 PAGR1 PAK1 PALM PALM2AKAP2 PANX1 PANX2 PARD3 PARD3B PARP14 PARP16 PARP4 PARVG PATL2 PATZ1 PAX8 PBX1 PBX2 PC PCBP4 PCDH12 PCF11 PCGF2 PCGF3 PCGF5 PCGF6 PCNT PCYOX1L PDE11A PDE3A PDE4C PDE4D PDE4DIP PDE6A PDGFRL PDLIM1 PDLIM2 PDLIM4 PDXP PDZD8 PDZK1IP1 PEA15 PEBP4 PEPD PER1 PEX14 PFKFB3 PFKFB4 PFKL PFKP PFN3 PGLS PGLYRP2 PGS1 PHACTR2 PHC2 PHF1 PHF11 PHF12 PHF21A PHLDB1 PI4KB PICALM PIDD1 PIEZO1 PIK3CA PIK3CD PIK3IP1 PIK3R2 PIM3 PIP5K1C PITPNC1 PITPNM3 PKHD1L1 PKLR PKM PKN1 PLA2G15 PLA2G3 PLAAT4 PLAC8 PLAGL1 PLBD1 PLCB4 PLCD1 PLCD4 PLCG1 PLCH1 PLCH2 PLCL2 PLD2 PLEC PLEKHA1 PLEKHA6 PLEKHA7 PLEKHB1 PLEKHF1 PLEKHF2 PLEKHG5 PLEKHG6 PLEKHG7 PLLP PLPP3 PLPP4 PLPP7 PLPPR2 PLSCR1 PLXDC1 PLXNB1 PLXNB2 PLXND1 PMEPA1 PNKD PNMA1 PNMA8B PNMT PNPLA1 PNPLA2 PNRC1 PODNL1 POLK POLQ POLR1B POMC POR POU2AF3 POU2F2 POU2F3 POU3F1 POU6F2 PPARGC1B PPFIA3 PPIF PPM1H PPM1K PPM1L PPM1M PPP1R10 PPP1R18 PPP1R26 PPP2CA PPP2R2B PPP2R5A PPP2R5B PPP3CC PPP6R1 PPT2 PPTC7 PRAG1 PRDM1 PRDM15 PRDM16 PRDM2 PRDM6 PRELID2 PRELP PREX2 PRF1 PRG2 PRICKLE1 PRICKLE2 PRKACA PRKAR1B PRKCE PRKN PRMT2IP PROKR1 PROM1 PROM2 PRPF19 PRPH PRPH2 PRR15L PRR16 PRR35 PRR4 PRR5 PRR5L PRRT1 PRX PRXL2A PSMB8 PSMB9 PSMC5 PSME4 PSTPIP2 PTCH2 PTDSS1 PTDSS2 PTGDS PTGER2 PTGER4 PTGFRN PTGIR PTGS1 PTK2B PTK6 PTK7 PTMS PTP4A2 PTPRB PTPRCAP PTPRE PTPRF PTPRG PTPRN2 PUM3 PURA PURG PWWP2B PXDC1 PXMP4 PXN PYCR2 PYGM PYROXD2 QRICH2 QRSL1 QSOX1 QTGAL QTMAN RAB11FIP1 RAB11FIP3 RAB11FIP4 RAB15 RAB20 RAB27A RAB6B RAB7A RAB8B RAD51B RAET1G RAI1 RALB RALGDS RALGPS1 RALGPS2 RAP1GAP2 RAPGEF1 RAPGEF4 RARA RARG RARRES2 RASA3 RASAL3 RASD2 RASEF RASGEF1A RASSF5 RASSF9 RB1 RBBP6 RBCK1 RBFOX3 RBM19 RBM20 RBM24 RBM38 RBM43 RBM47 RBM5 RBP4 RBPMS RBPMS2 RCAN2 RCC2 RCOR2 REC8 REM2 RERE REST RET RETNLB RFFL RFLNA RFX5 RGCC RGL1 RGMA RGS10 RGS12 RGS14 RGS6 RHAG RHBDL3 RHBG RHEB RHOA RIMS3 RIN2 RIN3 RINL RIPOR1 RIPOR3 RNF112 RNF144A RNF144B RNF157 RNF182 RNF212 RNF213 RNF220 RNF34 RNF39 RNF44 ROBO1 ROR1 ROR2 RORC RPAP3 RPH3AL RPL19 RPL3 RPS6KA1 RPS6KA2 RPS6KB2 RPS6KL1 RPTOR RRAS RSAD2 RSPH6A RSU1 RTKN RTN4RL1 RUBCN RUFY4 RUNX1 RUNX2 RUNX3 RXRA RXRB RYBP S100A10 S100A11 S100A3 S100A4 SAFB SALL4 SAMD12 SAMD13 SAMD7 SAMM50 SAXO4 SBF1 SBNO2 SBSN SCAI SCAMP2 SCAND3 SCARB1 SCARB2 SCD5 SCFD2 SCHIP1 SCMH1 SCN4B SCN9A SCNN1A SCOC SCYL1 SDC2 SDC3 SDCCAG8 SEC23B SEC31B SEL1L3 SELENON SEMA4B SEMA5B SERINC5 SERPINB1 SERTAD2 SETD7 SF3B3 SFMBT1 SFPQ SFSWAP SFXN3 SGIP1 SGK1 SGMS1 SGMS2 SH2B3 SH2D2A SH2D4A SH2D5 SH3BGRL3 SH3BP5 SH3PXD2A SH3RF1 SH3RF2 SH3TC1 SH3TC2 SHANK2 SHANK3 SHBG SHC1 SHFL SHISA7 SHMT1 SIAH2 SIDT1 SIGIRR SIK3 SIRT6 SIX2 SKAP1 SKI SKIDA1 SLA2 SLAMF1 SLC10A5 SLC11A1 SLC12A6 SLC12A8 SLC15A4 SLC16A3 SLC16A5 SLC19A3 SLC22A23 SLC23A1 SLC23A2 SLC25A13 SLC25A22 SLC25A25 SLC25A33 SLC25A42 SLC25A45 SLC26A11 SLC29A3 SLC2A1 SLC2A5 SLC2A6 SLC35B1 SLC35B4 SLC35E3 SLC35F3 SLC37A1 SLC37A3 SLC38A10 SLC38A11 SLC38A4 SLC38A9 SLC41A1 SLC43A1 SLC43A2 SLC43A3 SLC45A4 SLC47A1 SLC4A3 SLC4A4 SLC4A5 SLC50A1 SLC5A10 SLC60A1 SLC61A1 SLC66A1 SLC6A12 SLC6A7 SLC7A14 SLC7A5 SLC7A8 SLC8A1 SLC9A1 SLC9A9 SLCO3A1 SLCO4A1 SLCO5A1 SLITRK3 SLPI SLX9 SMAD3 SMAD5 SMAD6 SMAP2 SMARCD1 SMARCD2 SMC4 SMCO4 SMG7 SMIM3 SNED1 SNRNP48 SNUPN SNX20 SNX25 SNX29 SNX31 SNX7 SNX8 SOBP SOCS1 SOCS2 SORBS1 SORBS3 SORL1 SOST SOWAHB SOX7 SP6 SPAG6 SPARC SPATA33 SPDEF SPECC1 SPEF2 SPEG SPHK2 SPINT1 SPNS1 SPNS2 SPNS3 SPOCD1 SPON1 SPPL2B SPRED2 SPRY4 SPRYD3 SPSB1 SPTBN5 SQSTM1 SRC SRCIN1 SREBF1 SRF SRGAP2 SRL SRRM3 SRRT SS18 SSBP2 SSBP3 SSBP4 SSTR3 ST3GAL1 ST3GAL4 STAC2 STAP2 STAR STARD13 STARD9 STAT4 STBD1 STING1 STK10 STK11 STK24 STOML1 STRA6 STUB1 STX1A STX2 STXBP2 SUFU SUGCT SULT1A1 SULT1A2 SULT1E1 SUN2 SUSD1 SUSD3 SVBP SVIL SYDE2 SYN3 SYNDIG1 SYNE2 SYNGR2 SYNJ2 SYNM SYNPO SYPL1 SYT13 SYT15 SYT2 SYT6 SYT8 SZRD1 TAC3 TACC1 TACC3 TAF8 TAGLN2 TAGLN3 TAL1 TANGO2 TANGO6 TAP1 TAP2 TAPBP TASP1 TBC1D1 TBC1D13 TBC1D14 TBC1D16 TBC1D5 TBC1D9 TBCD TBL1XR1 TBX1 TBX15 TBX2 TCAP TCEANC2 TCERG1 TCF12 TCF3 TCF7L1 TCF7L2 TCIRG1 TDRP TEAD3 TEF TEKT2 TENT4A TES TET1 TEX19 TEX26 TEX35 TFAP2A TG TGFB2 TGFB3 TGFBI TGFBR1 TGFBR3 THEMIS2 THRA THRB THY1 TIAM2 TICAM1 TIE1 TIMP2 TIRAP TK2 TLE2 TLE6 TLL2 TLR3 TLR5 TM4SF1 TM4SF4 TM7SF2 TMC6 TMC8 TMEM100 TMEM119 TMEM131L TMEM132A TMEM140 TMEM145 TMEM14A TMEM176B TMEM178A TMEM184A TMEM190 TMEM201 TMEM205 TMEM25 TMEM26 TMEM266 TMEM33 TMEM37 TMEM40 TMEM45B TMEM63A TMEM65 TMEM72 TMEM95 TMPRSS13 TMPRSS9 TNFRSF10B TNFRSF11A TNFRSF1B TNFRSF4 TNFRSF8 TNFSF11 TNFSF13 TNFSF13B TNFSF4 TNIK TNN TNNC1 TNNT3 TNPO2 TNRC18 TNRC6C TNS1 TNS2 TNS3 TNS4 TNXB TOGARAM2 TOM1 TOM1L1 TONSL TOR1AIP2 TOX TP53 TP53BP1 TP53INP1 TP73 TPCN2 TPI1 TPST1 TRADD TRAF1 TRAF3 TRAF5 TRAM2 TRAPPC9 TRERF1 TREX1 TRHR TRIL TRIM15 TRIM2 TRIM22 TRIM26 TRIM46 TRIM47 TRIM55 TRIM7 TRIM71 TRIM72 TRIM9 TRIT1 TRMT44 TRPC4AP TRPM5 TRPS1 TRPV2 TSC22D1 TSEN34 TSEN54 TSLP TSPAN13 TSPAN14 TSPAN3 TSPAN4 TSPEAR TSPO TTC22 TTC39A TTC7A TTF1 TTLL11 TTLL7 TTLL8 TTPA TTYH1 TTYH2 TTYH3 TUBB1 TUBGCP2 TUBGCP6 TVP23A TXNRD2 TYMP U2AF2 UAP1L1 UBA7 UBAC2 UBE2B UBE2E2 UBE2H UBE2O UBE4A UGCG UHRF1 ULK1 UNC93B1 UNKL UPF1 UPK3A UPP1 UQCC2 URGCP USB1 USF2 USF3 USP2 USP20 USP24 USP44 UTRN VAMP2 VAMP5 VARS1 VAV2 VENTX VGLL4 VILL VKORC1L1 VMP1 VOPP1 VPREB1 VPS13D VPS26B VPS37B VRTN VSIG8 VSNL1 VWA1 VWA3A VWA7 VWCE VWF WDR1 WDR33 WDR49 WDR7 WDR82 WDR83 WFS1 WIF1 WLS WNT10A WNT7A WNT7B WRNIP1 WT1 WWC2 WWOX WWTR1 XKR7 XPO1 XPO7 XRCC3 XXYLT1 XYLT1 YPEL2 YPEL3 ZAP70 ZBP1 ZBTB16 ZBTB20 ZBTB32 ZBTB38 ZBTB42 ZBTB46 ZBTB7B ZC2HC1C ZC3H12A ZC3H12D ZC3H3 ZC3H4 ZC3H7A ZCCHC14 ZDHHC1 ZDHHC18 ZEB1 ZFAND2B ZFAND3 ZFAT ZFHX3 ZFP36L1 ZFP64 ZFPM1 ZG16B ZKSCAN7 ZMAT4 ZMAT5 ZMIZ1 ZMIZ2 ZMYND15 ZMYND8 ZNF25 ZNF267 ZNF335 ZNF366 ZNF385A ZNF395 ZNF438 ZNF469 ZNF503 ZNF518B ZNF536 ZNF598 ZNF609 ZNF668 ZNF687 ZNF710 ZNF775 ZNF787 ZNF789 ZNF827 ZNF83 ZNF836 ZNF839 ZNF853 ZNF860 ZNF862 ZNFX1 ZNRF1 ZNRF2 ZSCAN16 ZSCAN18 ZZEF1
Column: 13073_2020_716_MOESM1_ESM.xlsx-Table_S16-Unnamed_3

Paper: PMC7050134 (part 2 of 2)
